Paper: PMC9896985
Gene lists read by software from the paper's tables and supplementary files (Rummagene). Names were converted to human gene symbols, whatever the organism studied; row order is not kept.

Column: CEJI-47-48049.nxml--Cells
Caption: CD14+ 68.4%, CD19+ 50% (1 of 2) [11]. The overlapping genes are summarized in **Table 7**  Differentially expressed genes overlapping between this study and the whole-blood meta-analysis by Huan et al. (as per Supplementary Table 2 at doi: 10.1093/hmg/ddw288). Genes overexpressed (+) and underexpressed (–) in smoking are shownFBXL16PTGDSCYBRD1HAVCR2PILRARCBTB2MAP4K1CHST15RNF144BADAP2DPM2NDFIP2ITGB7CD19+MGAT3
Genes (5): CD14, CD19, CD4, CD8A, FUT4

Column: CEJI-47-48049.nxml--Gene
Genes (9): ADAMDEC1, CLEC10A, FPR3, LMNA, MMP25, PID1, RGL1, SASH1, TUBGCP5

Column: CEJI-47-48049.nxml--CD4
Genes (15): ADAMDEC1, ALDH1A1, CD14, CLEC10A, FBXL16, FPR3, FUCA1, GFRA2, KLRB1, LMNA, LRRN3, PID1, RGL1, SASH1, SLC44A1

Column: CEJI-47-48049.nxml--CD8
Genes (15): ADAP2, CD19, CHST15, CYBRD1, DPM2, FBXL16, HAVCR2, ITGB7, MAP4K1, MGAT3, NDFIP2, PILRA, PTGDS, RCBTB2, RNF144B
